Gene lists read by software from the paper's tables and supplementary files (Rummagene). Names were converted to human gene symbols, whatever the organism studied; row order is not kept.

Genes (20): CCN3, CCR3, CD177, CD3D, CLC, CXCL8, FCER1A, GPR84, GZMK, HPGD, IFIT1, IFIT3, KLRB1, MMP8, OLFM4, PFKFB2, RETN, SLC2A11, TDRD9, ZDHHC19
Column: 134_2022_6769_MOESM1_ESM.docx-3-Symbol
Caption: Supplementary file1 (DOCX 1036 KB)

Paper: PMC9281215
